Source: Rummagene, which extracts columns of genes from supplementary tables. Genes are given as human symbols even where the study used another organism, and not in the table's order.

Genes (10): APOE, COBLL1, GPAM, HLA-B, HSD17B13, MTARC1, PNPLA3, TM6SF2, TOR1B, TRIB1
Column: cmh-2025-0159.nxml-Table_1-Locus

Genes (6): COBLL1, DCST2, DPM3, MTARC1, SLC30A10, ZBTB7B
Column: cmh-2025-0159-Supplementary-Table-1.pdf-0-EFNA1

Genes (8): CYP7A1, DMP1, GPAM, HSD17B13, SPP1, TOR1B, TRIB1, UBXN2B
Column: cmh-2025-0159-Supplementary-Table-1.pdf-1-HSD17B13_1

Genes (7): APOC1, APOE, GIPR, MAU2, NCAN, PNPLA3, SAMM50
Column: cmh-2025-0159-Supplementary-Table-1.pdf-2-TM6SF2_1

Genes (14): BATF, BCL3, FOXA1, KLF4, MEF2C, MEF2D, NFIA, NFIB, NFIX, PPARG, REST, RORA, ZBTB33, ZNF652
Column: cmh-2025-0159-Supplementary-Table-9.pdf-1-HNF1A

Paper: PMC12538139
